Source: Rummagene, which extracts columns of genes from supplementary tables. Genes are given as human symbols even where the study used another organism, and not in the table's order.

Genes (993): AARS1, ABAT, ABCA2, ABCC6, ABCG2, ABLIM1, ACAD10, ACADSB, ACHE, ACOT13, ACOX1, ACP2, ACP6, ACSS2, ACY3, ADAM9, ADD3, ADGRG6, ADH6, ADTRP, AFF1, AFG2A, AGMAT, AGXT2, AHSG, AIF1, AIFM1, AIFM2, AIMP1, AIMP2, AJUBA, AKAP9, AKT1, ALAS1, ALDH3B1, ALDH5A1, ALKBH3, ALKBH7, ALPI, AMACR, AMIGO2, AMOTL1, AMOTL2, AMPD3, ANKRD13A, ANPEP, ANTXR2, AP1AR, AP1S2, AP2A1, AP2B1, AP5M1, APOA1, APOA2, APOA4, APOB, APOC3, APOL6, APOM, ARF6, ARHGAP1, ARHGAP18, ARHGAP24, ARHGAP33, ARL1, ARL5A, ARL6IP6, ARMC1, ARNT, ARPC3, ARPC5, ASB1, ASB9, ASF1B, ASXL1, ATAD2, ATAT1, ATF4, ATF5, ATF6, ATG13, ATG5, ATP23, ATP5MC1, ATP5MC3, ATP5MG, ATXN1, ATXN2, AURKA, B3GALNT2, BAG2, BANF2, BAZ1B, BBC3, BCL9L, BEST1, BLCAP, BLNK, BLOC1S1, BLOC1S2, BMF, BMS1, BOLA3, BORCS7, BRAP, BRD2, BRD4, BRIP1, BTNL8, C14orf119, C18orf21, C1D, C4BPB, C5orf15, C9orf72, CA5A, CACNA1G, CACNG4, CAMLG, CAP1, CAPN13, CASS4, CBLL1, CCDC186, CCDC88A, CCDC90B, CCNB1, CCNT2, CD74, CD86, CD99, CDA, CDCA2, CDK5RAP1, CDK5RAP3, CDKN1A, CDKN1B, CDX2, CELA3B, CEP85, CERS5, CFAP20, CFAP61, CFAP68, CFB, CFLAR, CGN, CHD1L, CHKA, CHMP5, CHORDC1, CHRAC1, CHST13, CHST14, CHST3, CHUK, CIDEC, CIPC, CITED2, CLDN15, CLDN19, CLDN2, CLDN4, CLIC1, CLIC5, CLK1, CLN3, CLN6, CLTC, CNN3, CNOT1, CNOT9, CNPPD1, COA4, COG5, COL13A1, COMMD4, COPS4, COQ3, COQ8B, CORO2A, COX7A2L, CPNE8, CPSF2, CPVL, CREB3L3, CRYGC, CSNK1A1, CSNK2B, CSTF1, CTH, CTNS, CUTA, CXCL2, CYCS, CYP27A1, CYP27B1, CYP2A13, CYP2A6, CYP2S1, CYP8B1, DAD1, DAPK1, DARS1, DARS2, DCAF11, DCPH1, DDB2, DDIT3, DDX18, DDX54, DENND1B, DHCR24, DHRS3, DIAPH2, DISP2, DLAT, DLST, DLX2, DLX4, DMXL1, DNAI7, DNAJB5, DNAJC19, DNAJC30, DOK4, DPH5, DPP3, DRC8, DUSP1, DUSP3, DUSP6, EAPP, ECT2, EDEM1, EDN1, EED, EEF1A1, EEF1B2, EFNA1, EHHADH, EIF2AK3, EIF3D, EIF3L, EIF5A2, EIF6, ELMOD3, EMC2, EMG1, EMP1, ENC1, ENKUR, EPCAM, EPHA4, EPHX2, EPHX4, EPS8, EPS8L3, ERBB2, ERBIN, ERLIN2, ESCO1, ESF1, ESRRA, ESYT2, ESYT3, ETFA, ETNPPL, ETS1, EWSR1, EXOSC10, F10, F2, FAHD2A, FAM167B, FAM217B, FAM234A, FAM3A, FBXO17, FCHO2, FCMR, FERRY3, FGD3, FHIT, FIRRM, FKBP10, FKBP8, FKBPL, FN1, FOXP4, FOXQ1, FRA10AC1, FUT2, FUT5, FYCO1, FYRD1, FZD5, G0S2, G6PD, GADD45B, GAL3ST1, GALNT10, GALNT4, GALT, GANAB, GBA1, GCHFR, GDAP2, GDE1, GFM1, GFM2, GGCT, GGCX, GID8, GIPC2, GIT1, GLI1, GLUD1, GMDS, GMNN, GMPPA, GMPR2, GNG3, GNG4, GOLGA1, GOLGA3, GOLGA4, GOLM2, GOLPH3, GOLT1A, GORAB, GOSR2, GPANK1, GPATCH8, GPD1, GPN1, GPR17, GPRC5C, GRB7, GRHL2, GRK4, GSDME, GSS, GSTK1, GSTM4, GTF2IRD1, GTF3C2, GUCA2A, GUCA2B, GUCY2D, GULP1, H2AC18, H2AC25, H2AX, H3C7, H4C8, H6PD, HAAO, HACL1, HADH, HADHA, HADHB, HBP1, HDHD5, HERC2, HEXIM2, HIGD1A, HIPK1, HM13, HMCN1, HMG20A, HMGCS1, HNF1A, HNF1B, HNMT, HNRNPD, HNRNPH1, HNRNPR, HOMEZ, HOXA13, HPD, HPGD, HSD17B11, HSPA5, HSPD1, HSPE1, HSPG2, HTRA2, HYCC1, ID1, IER3, IFNGR1, IFT172, IFT20, IFT27, IGBP1, IGHMBP2, IKZF5, IL13RA1, IMP4, INF2, INHBA, INHBE, INO80B, INPP4A, INTS9, INVS, ISCA1, ISOC2, ITFG2, ITGB1BP1, ITGB3BP, ITGB8, ITPA, ITPR3, JPH2, JRKL, KAT6A, KDM1A, KDM4A, KGD4, KIAA0753, KIF3B, KLF11, KLHL11, KLHL23, KLHL28, KLHL6, KMT2A, KMT2E, KMT5A, KNL1, KNTC1, KPNA2, KRR1, KSR2, L3HYPDH, LAD1, LAMB2, LAMC1, LAMC2, LAMP2, LAMTOR5, LAPTM4A, LARP4, LATS1, LDHA, LEMD3, LENG9, LETMD1, LGALS2, LGI4, LGR5, LIF, LIPT1, LMNB1, LMO3, LNPK, LNX2, LPIN2, LRP1, LRP2, LRP5, LRRC1, LRRC46, LRRC49, LSM1, LSM2, LSM7, LTB4R2, LTN1, LTV1, LY86, MALL, MANF, MANSC1, MAP3K11, MAP3K6, MAP4K3, MAP7, MAPK1, MARCHF6, MARCHF7, MARK2, MDH1B, MDH2, ME1, METTL18, MFAP1, MID1IP1, MIDEAS, MIIP, MISP, MLF2, MLH1, MLN, MLYCD, MMP20, MMP3, MOGAT3, MPI, MPLKIP, MPP1, MPZL2, MRPL1, MRPL10, MRPL11, MRPL15, MRPL16, MRPL19, MRPL2, MRPL21, MRPL30, MRPL33, MRPS10, MRPS16, MRPS30, MRPS31, MRPS33, MSH5, MSL2, MSRA, MTCL2, MTF2, MTIF2, MTMR4, MTMR8, MTO1, MTRF1, MUC1, MUC13, MX2, MYO1A, MYO1E, MYO7A, N4BP1, NAP1L2, NAPEPLD, NAT8, NBR1, NCLN, NCOA2, NDOR1, NDRG1, NDUFA6, NDUFAF5, NDUFB3, NDUFC2, NDUFS1, NDUFS5, NDUFS6, NEDD8, NEDD9, NEK2, NES, NFATC2IP, NFATC3, NFKBIA, NGEF, NGRN, NIPAL1, NIT2, NKAIN4, NKPD1, NME1, NONO, NOP10, NOP16, NOSTRIN, NOTCH2, NOX1, NPTXR, NQO2, NR0B2, NR1H3, NR2C1, NR2F1, NSL1, NT5DC1, NTN4, NUCKS1, NUDCD1, NUDT6, NUFIP1, NUP107, OGA, OGT, OR7D2, ORC2, ORC3, OSBPL11, OSER1, OSGEP, OSTC, P3H4, PAK1, PAN2, PANK1, PAQR4, PARD3B, PARL, PCBP2, PCCA, PCDH1, PCDH7, PCF11, PCK1, PCYT1B, PDE11A, PDE6D, PDK1, PDK3, PDLIM5, PDSS1, PDZK1, PERP, PEX3, PEX5, PEX5L, PFAS, PFDN2, PFKFB1, PGAP1, PHACTR4, PHB1, PHF8, PHKA2, PHLDA2, PHLDB1, PIK3R3, PIM1, PIM3, PINK1, PITHD1, PITPNB, PITX1, PKIG, PLA2G12B, PLCXD2, PLEKHG2, PLSCR1, PMPCB, PNCK, PNLIPRP1, PNLIPRP2, PNPLA4, PNPO, PNRC2, POLG, POLR1H, POLR2B, POLR2H, PON2, POP5, PPFIA3, PPIC, PPIG, PPIL2, PPOX, PPP1R11, PPP1R15B, PPP1R3D, PPP2R1B, PPP5C, PPTC7, PQBP1, PRDM10, PRF1, PRKAR1A, PRPF38B, PRR3, PRRC2C, PRRG2, PRSS36, PSEN1, PSG1, PSG2, PSMB1, PSMB3, PSMB7, PSMC4, PSMD10, PSMD9, PSME3IP1, PTCD2, PTEN, PTPA, PTPRG, PTPRM, PWP1, RAB11FIP1, RAB2B, RAB33B, RAB5B, RAB5IF, RABGGTB, RABL3, RAD51AP1, RAD54L, RAP2B, RARS2, RASSF9, RBBP5, RBBP7, RBM12, RBM18, RBM39, RBM4, RBX1, RDH13, RDH5, REXO4, RGL1, RHBDD3, RIPK4, RMND1, RNF11, RNF121, RNF149, RNF152, RNF34, RNF5, RNF6, ROCK2, RP1L1, RPL18, RPL27, RPL31, RPL34, RPP25L, RPS26, RPS3A, RPS7, RPS9, RREB1, RTF2, SARDH, SASS6, SAT2, SATL1, SCARB2, SCD, SCGN, SCML2, SCNN1A, SDC1, SDC4, SDF2, SDHAF3, SEH1L, SELENOF, SELENOI, SELENOP, SELENOT, SEMA3C, SENP2, SENP3, SERP1, SERPINA10, SERPINB1, SERPINC1, SERPINF2, SERPINH1, SETDB1, SETMAR, SF3A2, SFSWAP, SFTPD, SFXN2, SGK1, SGTB, SH3BGRL2, SH3RF2, SHBG, SIAH2, SLC16A1, SLC16A4, SLC17A5, SLC17A7, SLC20A2, SLC22A23, SLC22A4, SLC23A1, SLC25A20, SLC25A28, SLC26A1, SLC26A3, SLC28A1, SLC31A1, SLC36A1, SLC38A1, SLC38A5, SLC39A5, SLC41A1, SLC4A1AP, SLC7A5, SLC7A9, SLC9A6, SLC9A8, SLF2, SMAD6, SMARCAD1, SMARCC2, SMARCD2, SMIM11, SMYD2, SMYD5, SNF8, SNRNP35, SNRNP48, SNRPA1, SNRPB, SNRPB2, SNRPD3, SNRPE, SNRPF, SNX25, SOAT1, SOAT2, SOCS5, SOX5, SP8, SPATA2, SPINK1, SPRED1, SPRY2, SPRY4, SRF, SRSF1, SRSF4, SRSF8, SSBP1, SSTR1, ST3GAL6, STARD7, STAT6, STEAP2, STK24, STK31, STKLD1, STX16, STX18, STX6, SUCLA2, SUGT1, SULT1B1, SUPT7L, SUSD4, SUV39H1, SYT7, SZT2, TADA1, TARS1, TBC1D16, TBC1D19, TBL1X, TBP, TBX4, TCEAL1, TCERG1, TCF7L2, TCIM, TCIRG1, TDP2, TEAD4, TECTA, TEF, TGS1, THAP5, THAP7, THNSL1, THRA, TIA1, TIGD4, TIMM17A, TIMM22, TIMM44, TIMM9, TIMMDC1, TK2, TLR2, TMBIM1, TMED2, TMEM167B, TMEM38B, TMEM53, TMEM97, TMPRSS4, TNFRSF11B, TNFRSF1A, TOGARAM1, TOMM20L, TOMM7, TOMM70, TOP1MT, TOP3A, TOX4, TP53INP2, TPGS2, TPRKB, TPT1, TRAPPC1, TRAPPC4, TREH, TRIM2, TRIM23, TRIM40, TSG101, TSKU, TSPAN1, TTF2, TTI1, TYSND1, TYW1, UACA, UBC, UBE2D3, UBE2K, UBE2R2, UBE2V2, UBE3B, UBE4A, UCHL3, UMPS, UNC5B, UNC5CL, UPB1, UPF3B, USP3, USP36, USP37, USP46, UTP6, UVRAG, VAMP8, VANGL1, VIPAS39, VPS11, VPS28, VPS33A, VPS41, VPS54, VTI1A, VTN, WASF2, WBP4, WDFY3, WDR12, WDR26, WDR44, WDR53, WDR83, WHR1, XBP1, XKRX, XYLT2, YAE1, ZBTB2, ZBTB40, ZC3H15, ZCWPW1, ZDHHC5, ZDHHC6, ZFAND3, ZFP36L2, ZKSCAN4, ZMYM1, ZNF143, ZNF148, ZNF184, ZNF223, ZNF224, ZNF225, ZNF230, ZNF3, ZNF343, ZNF408, ZNF418, ZNF431, ZNF443, ZNF480, ZNF529, ZNF561, ZNF562, ZNF587, ZNF592, ZNF600, ZNF607, ZNF615, ZNF689, ZNF696, ZNF79, ZSWIM3
Column: 1471-230X-9-68-S2.XLS-HNF4a_target_genes-Gene_sym
Caption: procedures by NimbleGen Systems Inc. The enrichment of HNF4α IP DNA was calculated as log**2**  Additional file 2The list of potential HNF4α target genes in differentiated Caco2 cells. See first sheet  Click here for file

Paper: PMC2761415
